Paper: PMC7010634
Source: Rummagene, which extracts columns of genes from supplementary tables. Genes are given as human symbols even where the study used another organism, and not in the table's order.

Column: fgene-11-00021.nxml--Gene
Caption: and summarized the novel mutations related to HED. There were 68 novel identified mutations (**Table 3**)  Summary of novel gene mutations associated with HED (January 1, 2015–February 3, 2019)EDAEDARADDEDARWNT10AEDA1REDA1
Genes (4): WNT10A EDAR EDARADD EDA
